Gene lists read by software from the paper's tables and supplementary files (Rummagene). Names were converted to human gene symbols, whatever the organism studied; row order is not kept.

Genes (12): EMD, FKBP8, GBP1, LRP10, NDUFB8, PLIN3, RABAC1, SDC4, SELPLG, SYNE2, TMUB2, TPD52L2
Column: etm-12-05-2974.nxml--Symbol
Caption: transport, protein folding, cell proliferation, apoptosis, immune response, cell fate specification and metabolic process (**Table IV**)  Biological process analysis of the identified proteins, based on the biological process gene ontology categories of DAVIDFKBP8NDUFB8EMDGBP1LRP10PLIN3SELPLGSDC4TPD52L2PRL-1PRL-3

Genes (11): EMD, FKBP8, GBP1, LRP10, NDUFB8, PLIN3, PTP4A1, PTP4A3, SDC4, SELPLG, TPD52L2
Column: etm-12-05-2974.nxml--Gene

Paper: PMC5103732
